Paper: PMC5785713
Source: Rummagene, which extracts columns of genes from supplementary tables. Genes are given as human symbols even where the study used another organism, and not in the table's order.

Column: f1000research-7-14337.nxml--Synonyms
Caption: 74– 77, 118. Some of the non-canonical functions of FA proteins are listed in **Table 2**  Non-canonical functions of Fanconi anemia proteinsFANCD2 and FANCAFANCD2FANCGFANCCFANCNFANCC, -A, -F, -L, -D1, -D2, and -SFANCPFANCC and FANCAFANCLFANCD2 and FANCI
Genes (11): BRCA1 BRCA2 BRIP1 FANCB FANCG PALB2 RAD51 RAD51C SLX4 UBE2T XRCC2

Column: f1000research-7-14337.nxml--Fanconi_anemia
Genes (6): FANCC FANCD2 FANCG FANCL PALB2 SLX4
